Paper: PMC10722835
Source: Rummagene, which extracts columns of genes from supplementary tables. Genes are given as human symbols even where the study used another organism, and not in the table's order.

Column: 41065_2023_Article_303.nxml--Gene
Caption: The GEPIA**2**  Forty key targets of ACP acting on colon cancer and related parametersTP53HSP90AA1MYCCASP3CDK1PIK3R1CCND1FYNHSP90AB1CCNA2MMP9HPGDSCCNB1CHEK1STAT1LCKIL1BFGF2PLK1BIRC5PCNACDK2AURKBGSK3BCAV1TOP2ACXCL12CYP2E1MAPTCCL2CXCL8EPHA2PPARGSLC2A1NR3C1CASP8BCL2HSPB1CHEK2PGR
Genes (40): MYC, CDK2, EPHA2, AURKB, HSP90AB1, BIRC5, HSP90AA1, TP53, CCNB1, LCK, MAPT, CASP3, BCL2, CXCL12, CCNA2, FGF2, HSPB1, CHEK2, NR3C1, HPGDS, PIK3R1, PPARG, IL1B, MMP9, CXCL8, CDK1, CHEK1, SLC2A1, PCNA, PGR, CCL2, PLK1, CYP2E1, CAV1, STAT1, FYN, CCND1, TOP2A, CASP8, GSK3B
